Source: Rummagene, which extracts columns of genes from supplementary tables. Genes are given as human symbols even where the study used another organism, and not in the table's order.

Genes (15): ALK, B3GAT1, CD2, CD4, CD5, CD7, CD8A, FCGR3B, KLRC1, KLRD1, NCAM1, PTPRC, SPN, TIA1, TNFRSF8
Column: v1.xml-Table_2-Marker

Paper: PMC13539131
